Paper: PMC7432840
Source: Rummagene, which extracts columns of genes from supplementary tables. Genes are given as human symbols even where the study used another organism, and not in the table's order.

Column: ijerph-17-05466.nxml--Differentially_Regulated_Genes
Caption: at the individual gene level and the similarities are shown in Table 5 and **Table 6**  Comparison between this study and RNA-seq analyses of a treated human airway epithelial cell line (BEAS-2B) [13] at gene levelp ValueENSG00000213186ENSG00000156675ENSG00000122877ENSG00000137809ENSG00000175832ENSG00000026559ENSG00000146776ENSG00000151065ENSG00000102265ENSG00000164741ENSG00000111450ENSG00000153944ENSG00000150457ENSG00000168556ENSG00000101871ENSG00000106799ENSG00000154175ENSG00000164125ENSG00000115946ENSG00000150753ENSG00000120254ENSG00000166851ENSG00000072571ENSG00000080819ENSG00000197157ENSG00000068489ENSG00000178035ENSG00000164109ENSG00000145386ENSG00000196419ENSG00000071539ENSG00000143179ENSG00000173207ENSG00000002822ENSG00000088325ENSG00000143321ENSG00000161800ENSG00000085840ENSG00000168078ENSG00000010292ENSG00000117650ENSG00000089685ENSG00000115677ENSG00000167325ENSG00000162063ENSG00000130695ENSG00000075218ENSG00000000457ENSG00000102904ENSG00000180190ENSG00000228727ENSG00000163531ENSG00000159871ENSG00000078814ENSG00000173267ENSG00000120738ENSG00000170345ENSG00000035403ENSG00000070404ENSG00000120833ENSG00000129158ENSG00000138764ENSG00000187955ENSG00000249242ENSG00000150687ENSG00000119535ENSG00000072756ENSG00000108829ENSG00000241962ENSG00000162129ENSG00000105793ENSG00000170873
Genes (69): ABI3BP, ATXN7L1, BIRC5, CCNA2, CCNF, CCNG2, CCT5, CEP85, CKS1B, CLPB, COL14A1, CPOX, CSF3R, DCP1B, DLC1, EGR1, EGR2, ETV4, FOS, FSTL3, GASK1B, GTSE1, HDGF, HDLBP, HMMR, IMPDH2, ING2, ITGA11, KCNG1, LATS2, LRRC59, LYPD5, MAD1L1, MAD2L1, MID1, MRPL30, MSI2, MTSS1, MYH7B, NCAPD2, NEK2, NFASC, ORC1, PBK, PLK1, PNO1, PRR11, PRSS23, RAB11FIP1, RACGAP1, RRM1, SAPCD1, SCYL3, SERGEF, SNCG, SND1, SOCS2, STX2, TDRP, TGFBR1, TIMP1, TMEM150C, TPX2, TRIM59, TRIP13, TRNT1, TSNAXIP1, VCL, XRCC6

Column: ijerph-17-05466.nxml--BEAS-2B_Cell
Genes (71): ABI3BP, ATXN7L1, BIRC5, CCNA2, CCNF, CCNG2, CCT5, CEP85, CKS1B, CLPB, COL14A1, CPOX, CSF3R, DCP1B, DLC1, EGR1, EGR2, ETV4, FOS, FSTL3, GASK1B, GTPBP10, GTSE1, HDGF, HDLBP, HMMR, IMPDH2, ING2, ITGA11, KCNG1, LATS2, LRRC59, LYPD5, MAD1L1, MAD2L1, MID1, MSI2, MTHFD1L, MTSS1, MYH7B, NCAPD2, NEK2, NFASC, ORC1, PBK, PLK1, PNO1, PRR11, PRSS23, RAB11FIP1, RACGAP1, RRM1, SAPCD1, SCYL3, SERGEF, SNCG, SND1, SOCS2, STX2, TDRP, TGFBR1, TIMP1, TMEM150C, TPX2, TRIM59, TRIP13, TRNT1, TSNAXIP1, UCK2, VCL, XRCC6
